Paper: PMC3278922 (part 3 of 18)
Gene lists read by software from the paper's tables and supplementary files (Rummagene). Names were converted to human gene symbols, whatever the organism studied; row order is not kept.

Column: srep00264-s3.xls-Supplementary_File_03-Gene_symbol
Caption: Supplementary InformationSupplementary_Datafiles_excelsheets
Genes (2477): FRS2, CFDP1, NUMB, HSP90AA1, FBXL5, RESF1, RELL1, UQCC2, ARHGAP5, NBEAL1, DPYSL3, ERG28, NAMPT, ATP2B1, C8orf82, MZT1, BACC1, OPA1, PSMD13, CARD6, CENPW, GNA13, TCEAL9, DBT, PTP4A3, PMAIP1, CD14, ERF, PROS1, COMMD5, HEXIM1, SIRT2, INTS2, CDC45, PNO1, PRKACA, SUMF2, PURA, CLPTM1L, SEC61A2, PACSIN2, COL8A1, REPS1, BBIP1, TTC14, ARID4B, TRIM21, YIF1A, FOXA1, IRAK1, SMARCC1, RANGRF, MUS81, PLP2, RPS20, CCL8, ARL8B, MGA, DDIT3, ZSCAN18, SESN1, ZNF37A, MPLKIP, RB1, PXMP2, VWA8, ABHD17C, ALG2, BBX, TAB1, ATP5MG, SARS2, ADPRS, TRIP12, CDC42EP5, UBE2D3, BPGM, ULK1, LGALS8, FAM234A, CEP83, SNW1, MLLT11, ACP1, CERCAM, LNPEP, PPIG, C1GALT1, YY1AP1, MIIP, CCDC82, NCSTN, THOC2, PLOD2, LENG8, SHQ1, THAP7, FUZ, RNF7, UTRN, TOP1, GPATCH1, SIDT1, VAT1, HENMT1, HSP90AB1, LY75, GPD2, PHF20L1, SF3B4, SLFN12, NOMO1, HMGN3, SDC4, DENND5A, ZMYND8, NUP62, SMPD4, PLCG1, PNPLA8, NUP155, RAB6B, RAB27A, ZNF33A, NCBP2, NDUFA12, UBE2S, NDUFB6, TMEM14A, PIGK, EPC1, PPP1R14A, MUCL1, APMAP, KXD1, RAD21, QNG1, SFMBT2, NUDT9, SRSF9, GPRIN2, XPO1, CHLSN, PPP6R2, TMEM106C, NFKBIB, GRB7, S100A10, TFAP4, SHISA4, ZNF652, GADD45A, PTGES3, SLC66A2, UAP1, TUBB2A, MBTPS1, PPP1R12C, NIBAN2, PTPN18, TFF3, TMCC1, PRDX3, STN1, ISG15, UBE2E1, DEK, C1orf216, ELF3, PMM1, ZBTB9, P4HA2, COLGALT1, IGFBP3, IFI44, COA3, CEP290, SPINT1, GPX8, ZMYM4, ATP13A1, MGAT4B, SND1, PSMC4, DMAC1, CDV3, ZDHHC7, LSM12, SDF4, MAP7D1, OLA1, DNAL4, GOLIM4, ELOVL5, RABGGTA, IFI27L1, ATL1, USP46, CEBPB, UTP23, ZNF432, TIMP3, RTL8C, CD2AP, MED10, SEC23A, GEMIN5, SPDEF, TBC1D30, IFIH1, TOMM6, ERGIC2, FKBP7, PPP2R5C, KATNA1, RALGPS2, WIPF1, AKT1S1, BAG6, BOLA1, ZNF117, TMBIM1, PEX12, YKT6, CTSC, ZFYVE21, MYDGF, ZNF358, GIPC1, EBP, TMED2, TMEM45B, THYN1, CMPK1, PMP22, FUBP3, DNAJB4, CDK5RAP3, CAAP1, CCDC12, ABLIM1, ISCA2, FURIN, GTPBP10, SDHAF4, MCUB, TRAPPC3, IFI27L2, DPM3, SSNA1, HAPLN3, HSPG2, ZNF443, PIP4K2A, AGR2, MAF1, TTI2, NSF, PARN, MED15, PPP4R3A, CLCN7, COA7, PIGT, NADSYN1, TMC5, CDC20, FZD8, GNL1, KLK6, ECD, ARGLU1, SIX5, DNAJB11, VKORC1L1, DLG1, ARHGEF19, COA5, FAM32A, PM20D2, H2BC21, LIMK2, RAB21, KLF6, VCAN, TUBG2, LIMS1, HNRNPU, RAB13, EEF1AKMT2, SLC7A7, CACYBP, PSMB5, GNS, SNTB1, GPCPD1, DEPP1, PCSK1N, MRPL24, CLOCK, RARRES2, LIN37, OSBP, ATR, BMPR2, LRRC59, KLHL36, GATAD2A, FN3KRP, HBA2, MR1, HIVEP1, NT5E, MED13, CD86, CD2BP2, PER3, CEP70, CCDC124, ERAP1, ANTXR1, ZNF785, TSLIG3A, CD163, UBA52, FEN1, VANGL2, NOAZFP, POLDIP3, OSBPL9, GRK5, CDCA4, ATIC, ACTR3B, SUGT1, IFI35, EXOSC1, ZNF787, PPP6R1, IFRD1, ALDH1A3, CNTROB, RPN2, ADSL, PPHLN1, DMXL2, SDC1, RPL35A, ARMC10, RGMB, MRPS14, CUEDC2, AKIRIN1, VMP1, CYTH2, GAR1, FAM180A, PKN1, TBL1X, EXT1, DOHH, GNPAT, TSPAN1, FASN, RHEB, HLA-A, PEA15, LAMB3, RPF2, ZNF780B, C1S, TOX4, TM9SF4, ELP5, NES, PRKAR1A, YIPF1, DAPP1, CHTOP, KCTD2, MAX, TSPAN15, DGCR6L, NUCB1, POLD2, SCP2, CDH1, ITSN2, PPA2, TNFRSF14, NOMO2, DMWD, SPC25, PHF20, OVCA2, LIPA, SAT1, JPT1, EXOC6B, METTL14, DHX32, CYP4Z1, VGLL1, CDKN2C, GTF2A1, CYBRD1, KDM7A, EIF2AK3, EDIL3, BLTP1, RALB, SENP7, SON, PCSK7, MSL2, PPM1G, WBP1, TIGD5, ID4, STAT1, GTPBP6, SEL1L, MED4, TOR1AIP1, ANKRD13C, BATF, ARHGEF1, ST6GALNAC6, EHBP1, HS6ST3, TOR1B, UBASH3B, TIMP2, GPATCH11, ST6GAL1, CYBC1, DFFA, CTSB, CLIC4, RPS29, STX2, SNRNP70, EIF3D, LMNA, PIH1D1, INO80E, PRMT2, CCDC107, LDAH, SLC24A3, SHFL, C5orf24, HMGN2, FSTL3, ATG3, TMEM63A, EHHADH, SYNE3, APEX1, EVL, CRTC2, HLA-B, MIMS1, SRCAP, YTHDC2, CLIC1, VPS28, SPI1, CBX6, CDC37L1, GSTK1, GTSE1, SLC5A3, MAPKAP1, TFCP2L1, PTBP3, DESI2, NPAT, PSMA6, LMBRD1, SEPHS1, CUL4B, SCRIB, ENG, HERC6, FBXO42, ZCCHC17, RCBTB1, TNC, FXYD5, CTSA, TRAPPC1, MARVELD1, HNRNPH3, USP3, MORF4L2, PPP1CB, COL6A3, HNRNPM, POLE3, ARFGAP3, RRAGD, KITLG, RAB6C, PACSIN3, BAG2, BTBD9, SNX13, POLL, LRRC14, IGFBP7, MYO1E, SPRED2, COA6, MANEA, CDCA7, TMEM38A, ODR4, PTPRF, PCBP2, BTN3A1, PLS3, ZNF808, EEF1B2, TULP3, KDM5C, ALG8, IGFBP2, SEC22C, IFI44L, WDFY3, KMT5B, GNAQ, TMEM242, NT5C, NFKBIE, STOM, NOP53, TLE3, PMVK, DACT1, FLOT1, CRABP1, C1orf174, LY6E, TPR, FKBP14, MVP, HPS3, PDGFB, AHI1, LRIG1, RCC1, SERPINB5, CCT8, RUSC2, CAPN7, GALK1, RDH11, PI4KB, HSPE1, ATF3, PHETA2, CTIF, COPZ1, TFPI, MX1, RPS6KB1, MSR1, RPL39L, USO1, SMU1, VIRMA, VPS41, NSFL1C, IL34, UHRF2, VPS72, NSMCE3, H4C2, PPP1R13L, FBXO10, RNF216, VPS50, TRIM67, SEC23B, PAPSS1, ZBTB43, TSNAX, THBS2, GOPC, CDK19, CRISPLD1, IFT25, DDA1, AP1S3, ENPP5, WDR43, POGLUT3, LAMTOR3, KLHDC3, TSC22D3, ANKLE2, KPNB1, SNX27, PAM16, WTAP, MCM7, CREBZF, C11orf52, DENND11, AKR7A2, NFKBIL1, DAGLB, RPL31, FCGR3A, THOC6, RSF1, ZMYM2, PLOD3, GPS2, SLC35B3, BSCL2, OSBPL1A, SLC8A1, ZNF510, SLC25A51, PRPSAP2, MCAM, NISCH, ACOT7, CXorf38, STX10, WWP1, SPP1, TPD52L2, RMI1, HM13, TGFBI, MON2, SSB, ANKIB1, PBDC1, PPP1CC, MB21D2, AP2B1, DEGS1, CYRIB, TUBD1, ANGPTL2, FNDC3B, KCTD15, SEMA4B, MAGT1, DCTN3, RASSF2, RHOA, CLTC, CBR3, ZFYVE9, FAM91A1, REEP4, CXADR, CHCHD3, HMGB2, EFHD1, SPOPL, DNAJC11, GLS, PMEPA1, STXBP3, GLIPR2, B3GNT2, CCDC117, TAOK2, POM121, NMI, EEF2, RIOK3, PLTP, CCNG2, CP, GPR157, CNPY3, CDC42EP4, EMP3, HRCT1, SCAF1, WSB1, RAB24, NME7, PARVA, LSP1, CYB5R3, MAGEF1, BACH1, RCN3, COL1A2, HNRNPC, ANTXR2, ABCG1, ZNF428, AFF1, NDRG2, SLC25A12, HNRNPA0, RAB8A, ZBTB26, SORT1, MKRN2, CDC42, BOLA3, BUD13, METRNL, MCCC2, ZFTRAF1, ATP6AP2, MRPL22, DDX55, NKIRAS2, TNFSF15, MRPL12, RIOX2, CTNNBL1, ACBD5, NCF2, ACTR10, SLC25A28, LUC7L2, ACTR3C, EHBP1L1, SH3BP5, TNFSF13, NDUFB8, DNLZ, NPLOC4, PRIM2, ARCN1, AP1AR, TUBB6, SCRN1, KATNAL1, FYTTD1, ZBTB18, ZNF574, LIG4, IDE, HERC1, TFPT, LPP, EFNA1, LGALS1, CYTH3, LMBR1, SPAST, SRSF11, PRRC2C, SPG11, GRINA, SNRPD3, GCLM, PCBD1, PGAP3, KLHL18, MAP3K2, KRT16, RUFY1, XYLT1, RILPL1, EML2, PPP1R14B, LRRC8B, CENPN, TMEM219, CCDC167, NDC1, UCHL5, GAPDH, CD151, NUDT5, PRDX5, KDELR3, GRN, TBC1D23, KDM4C, RPLP0, SUSD1, CARD19, TMEM139, NUP153, RMI2, MED20, RNF34, SLC35A2, SLC35F5, MDFIC, KIFBP, IFIT1, NFE2L2, EIF2S1, GPR137B, ARHGEF9, SUPT5H, GTPBP8, TFRC, ZNF548, RASA3, SAMTOR, DENND2D, STAC2, SMARCB1, OXA1L, DDX24, IL6ST, PNISR, INTS14, MAPRE2, HLCS, TPGS1, ETS1, APOL6, TMEM258, IFI30, THY1, SH3YL1, B4GALT1, SYNJ2, KCNK5, PGPEP1, DNAAF2, VPS13C, RBBP5, TXN2, DSC2, GTF3C6, CLEC7A, CLK1, CDC37, FAT1, RANBP2, CSNK1A1, LEMD2, DOP1B, LSM14A, PFDN6, ABHD8, GNAI3, LMOD1, DCAKD, TFE3, ANXA1, AARD, DMAC2, CIAO2B, PTMS, GSAP, CLEC5A, TMEM38B, BCL7B, EXOSC5, COG6, HMGCS1, UBE2E3, DPP3, AAK1, SPAG1, FRG1, DDAH1, MAGOHB, KANK1, BGN, PRRC1, ACTA2, ZNF700, MRPS18B, ATP2B4, SLC38A1, NRBP2, UTP4, EXTL1, CTTNBP2NL, TEX9, TMEM50B, SLC41A1, CGAS, SURF2, PDXDC1, AMIGO2, KIFC2, NABP1, C6orf47, SMO, CERS5, CALCRL, NPR3, NT5C3B, MAP3K13, ZNF33B, MEA1, EDF1, FBXL20, VTCN1, ARHGEF5, ZDHHC18, CD9, EFHD2, HNRNPL, SLC39A7, TRIB1, FOXJ3, CNDP2, SEC61A1, TM7SF3, DNAJB2, STC2, RAD54B, MDK, OBSL1, MYOF, TECR, ZNF28, SWAP70, ZBTB10, PSMA4, NAT9, KIF3A, OCIAD2, ZNF217, CNN3, ZNF322, LIX1L, COG4, SLTM, NRP2, NDUFC2, NSL1, SOS1, HS6ST1, RBSN, CLMP, ZNF672, CD74, INO80, TP53I13, TRIR, MYADM, FEZ2, EEIG1, PDCD5, RABEP1, TSPAN3, HSD17B6, BMF, SOSTDC1, ZPR1, CCL5, FCHSD2, TEAD1, ULK4, MYL6B, GPM6B, CHST3, TOR4A, SKOR2, BCL2L12, MAPK6, RP2, ATF1, SDC2, PPP1R1B, AGPS, TRIB2, IFNGR1, CD68, HEATR5A, MSH2, ACSS1, VRK2, HCFC1R1, KDSR, FAM177A1, ACTN1, PPM1M, IRF2BPL, IFITM3, SNUPN, FOXN3, APOL1, FXR2, CCDC80, DRAM1, HSPA13, ITPKB, CORO1C, THOC1, NAGK, CCDC50, ERLEC1, FAM50A, SECTM1, SEC63, HNRNPA1, NUP54, NF2, TPM1, CKAP2, EEF1AKMT1, ICE2, CDK9, TIMP1, SEC24C, PDCD4, TMED9, C9orf152, PRRX1, NIPA1, SS18, MID1IP1, INPP5E, COQ2, FKBP9, IMPACT, PLAAT4, PIBF1, HSPA9, ZMAT3, VTI1B, MTX2, TSHZ2, ZC3H18, FNBP1L, MIEN1, RNPEPL1, MICU1, MAGED2, SAV1, DGCR8, WAC, GLTP, IMP3, MRPL32, SCNM1, NDUFS1, RAD50, NAA10, CLCC1, DDAH2, MZT2B, RAB33B, TBL1XR1, RUNDC1, CRABP2, RASGRP3, MTAP, ARIH1, FAM76A, AMMECR1, DKC1, DBR1, DDX39B, CARHSP1, HLA-E, MRPL53, GPR160, SF3B1, TOMM70, DEF8, INHBA, SLC44A4, LRRC57, UBE2V2, NECAP2, DNPH1, IRAK4, CCNE1, ZNF410, BMP8B, ME2, PDCD2, AFDN, FBXO11, RSL1D1, SPRY1, SAFB2, ZNF507, MYL9, TUBA1B, SEC16A, ATF5, PLAAT3, CHN1, TBC1D17, PPP1R12B, ZNF512, GOLM1, VIPAS39, SHOC2, VGLL4, TNFAIP6, LRRFIP1, HLA-DPA1, UPK3BL1, PPAN-P2RY11, MTR, SH3PXD2B, SEC24A, TRAF2, PDHA1, GAS6, GBP1, TXNL4B, YME1L1, TJP1, H3C4, FNIP2, AK1, KIF2C, NCBP1, HAUS1, RAP2B, IFT27, SMARCA1, DUSP14, KDM2A, NAPEPLD, CDKN2A, TSLIG1, RHBDD1, MFAP2, BPTF, EIF4E, CPSF2, SHARPIN, IFI6, SPSB1, MLPH, IVNS1ABP, FKBP10, SSX2IP, GFOD2, WNK1, PYGB, H1-0, HSPBP1, FMR1, ACIN1, DYNLT1, SAMM50, APPL2, C1RL, KTN1, HNRNPA3, UBA2, ARFGEF1, GIGYF2, SCD5, PSPC1, ZMYND11, SETDB2, PPM1B, CDKAL1, HSPA1A, SDE2, TMEM18, PCNP, DDX23, CDC123, PCYOX1, MED22, NSD1, PARP1, LRRC42, SAR1A, PKN2, SNRPE, POLI, RORA, UFD1, SNRPC, VIM, DNAJC15, ZFYVE1, H4C15, TBCD, ZNF839, PDE5A, RPS6KA3, OASL, IWS1, SHC1, PJA1, STIP1, DAB2IP, RSU1, CYBA, SERPING1, HEATR5B, FAM114A1, RAB27B, DSG2, CASP6, RNF19B, AAMP, NECTIN1, EPDR1, NMB, MBOAT7, COL9A2, ZC3H14, TCEA3, COL11A1, ANKRD17, MAPK1, CCL2, EWSR1, EMD, DKK1, P4HA1, CCDC102A, LTAP1, CYB5R1, MRPL16, BTBD3, OVOL2, STMN1, SMARCE1, CBX7, POLD1, TMEM101, LOXL2, EMC6, RUFY3, ZMAT2, GFM1, LITAF, PSMD14, PITPNB, STIM1, KIF16B, PLIN2, LLPH, SSR1, TRIM29, PRRC2A, JOSD1, CAVIN3, SIRT1, ZNG1A, ZNF121, GNB4, RALBP1, UTP3, CXXC4, HUWE1, BAMBI, NYNRIN, ANKH, CORO1B, LACTB2, MACF1, TPM2, TPRA1, AAGAB, SERF1B, RNF19A, NCOA3, YTHDC1, STEAP4, TNRC6B, CDKN1B, UCK2, LYRM7, GBE1, SGMS2, ARL6IP6, MEX3B, BNIP3, NDC80, TMEM109, ATP8A1, VPS13B, RHOG, MGST3, STARD3, PTGR2, PIP, TBC1D2B, CRISP3, CMTM8, RSAD2, GORASP2, LAGE3, TUBB2B, GSDMC, BRK1, SP3, ROMO1, BNIP3L, NDUFS6, CAP1, CNPPD1, AKAP9, DPM2, ZDHHC4, APIP, ZC3HC1, ELOC, ARHGEF37, GBP2, SART3, COG3, CCDC174, C7orf25, ARL4C, EIF4A3, NIT2, CAP2, KMT2C, UQCC4, CKAP4, SCAF8, TBC1D8, NRF1, MINDY2, MXRA7, HLTF, RETREG3, RANBP1, ZNF444, PRPS2, CST3, PLEKHF1, ATL3, IPO5, PRKAR2B, DENR, CENPT, RBX1, SLC20A2, EFEMP1, SBF1, SMS, NAT14, DTX3, BCAS2, SLC25A25, ANXA4, DHX36, MGAT5, FCF1, TMEM131, ZHX2, WDR20, PLEKHO1, MFGE8, PLSCR1, ARPC5, ZNF532, AKAP11, TNKS2, GTPBP2, GREM1, ZNF43, BKGD, THBS1, CHI3L2, UBALD1, RAB5A, EEF1G, P3H4, C3AR1, LAMA4, TMEM9B, TASOR2, PSMC2, CASP8AP2, ZNF85, LRRFIP2, HIGD2A, FCGRT, SNN, ABI1, TAB3, RNF26, KIAA2013, USP16, MYO6, ADM, TRPS1, HBB, PATJ, PATL1, RNF166, GTF2E2, RAB29, HERC3, CALD1, SYT11, NUCB2, TMEM47, GNPTG, GLB1, NFKB1, TSPYL2, COL8A2, TFIP11, CHMP4B, PDGFC, SNX9, PUS7L, RCCD1, TMEM107, BCL2L13, SUMO2, SBF2, IFIT3, GATAD1, FAM162A, H4C5, TMEM243, ISCU, VDAC3, SUN2, NOSIP, TOP2B, ZNF207, MIOS, POC1B, SMARCD3, CDIP1, CASP7, GON7, TIGAR, CHST12, TXNDC9, CEMIP2, PQBP1, LTBP1, C1QB, LRWD1, EML4, ALDH1B1, SRC, TRIM22, ALMS1, ZNF445, CLIP1, CDH3, PHLDB1, NUDCD2, PHLDA1, DYRK1A, IFT22, ZNF768, TRRAP, TTC22, STAT6, SCO2, CDC40, ZBED8, PRKCD, WASHC4, ABCF1, TSPO, EDN2, ACTR3, CIART, SPATS2, WDR26, LTA4H, TCP11L2, MTMR12, LCORL, ZNF141, DGKD, VAMP8, BABAM1, RNF114, H4C14, NRBF2, PRMT3, SAE1, MTCH1, CEBPZ, DOCK9, PTPN12, TMEM248, EIF3B, RNF213, ZNF107, SAP30BP, NET1, TRIM8, HNRNPCL1, MAN1A2, GGCT, PRXL2A, ZBTB20, CDK2AP1, NIPBL, TFAM, BFAR, VSNL1, DDX5, ACSL3, CAMLG, COXFA4L2, MDFI, GMPS, BLOC1S5, UBE2E2, IFNAR1, MOCS2, SNURF, CPSF6, PAPOLA, ELOF1, OGDH, JOSD2, KCTD10, CTSL, ATP10D, TTC39B, DAZAP1, MTMR14, MIGA1, ARF6, STX4, ASPH, HNRNPDL, MYO5B, CD109, EFNA4, ASCC1, SVIL, TMEM168, UBA1, GPKOW, PCIF1, GDPD1, TMSB4X, PJA2, H1-10, ILRUN, CDK12, TM4SF1, KRT23, CLN6, ERBB2, GNB1, E2F3, ERCC5, SPATS2L, DCTN4, SLF2, PGAP1, CISD2, ZNF160, SIRAL1, SH3KBP1, CTHRC1, BPNT1, BRD2, TMED1, SMARCC2, BAX, IER3, GNE, ATG101, PSMC1, BABAM2, MOB3B, GRB2, ELF5, BOD1, SMC1A, STK17B, PLGRKT, CRIM1, ZZZ3, ANKRD28, DIABLO, CCR1, CAMSAP3, PLEKHS1, DCUN1D3, QSER1, VPS4B, CHSY1, FZD1, NCOR1, SENP5, TRIM5, PCYT1A, CPVL, DBNL, HSP90B1, RSBN1L, ZNF701, EIF5B, NFE2L3, XPO4, C1QC, ALKBH2, EMC10, RRAS, KMT5A, POLH, LPCAT2, CCNG1, AHNAK, SRRM2, KAT8, TIMM50, SEC11C, NBEAL2, ZNF407, BNIPL, FAM241B, MIX23, SLC17A5, GTPBP1, QRICH1, DSE, PHPT1, MEAF6, SLC24A1, AIFM2, NBPF10, ZNF337, RSRP1, RPL37A, GALNT2, GALNT7, CUTA, FERMT2, GALNT11, BCKDHB, SETD3, ITPRID2, NCK1, OSBPL8, TXNL4A, NRP1, MTF1, ZNF664, KEAP1, STX7, DHX9, NNT, TK2, NAA30, LDAF1, KDM3A, RCOR3, NUP37, IRX1, ITGA6, UBE2J2, IRF6, KRT17, MPI, GGNBP2, XRCC5, USP18, UNC5B, NGRN, MRPS28, NCAPD2, WDFY1, H3-3B, MCAT, UBR1, CBX4, EGLN1, KLF15, GTF2F1, MYORG, CSGALNACT2, OS9, SYNM, EPG5, CDIPT, HMGB3, MX2, AIFM1, RGS19, PAPSS2, MZT2A, PBX1, SLC2A1, SPECC1L, CFAP20, DNAJC1, HDAC7, ANAPC1, PLEKHG1, SLC33A1, HNRNPA2B1, FAR1, MOB4, QSOX1, LETMD1, ZNF544, ADNP, BTN2A1, ZBTB41, RCN2, PLRG1, SYDE1, EPHX1, RHOBTB1, VPS39, ZNF638, AQP1, ATP10A, VDR, ACYP1, SLC25A13, CADM1, TAPBPL, MRGBP, KCTD11, AP3D1, FNDC4, PNRC1, ADAM10, PISD, PLEC, RAP1A, SOX10, ZNF875, DYNC1LI2, TINF2, CHI3L1, DERL1, TPRG1L, MAT2A, MRPS25, GNL2, GANAB, EXOSC3, CD46, ELN, FBLN2, TAB2, PSAP, DNAJA4, SMPD1, BRI3, FCGR3B, CEP104, RABGAP1L, ROCK2, AHNAK2, COL4A2, LRCH3, GUSB, TMEM123, EXOSC4, HNRNPUL2, RAB11A, SOX4, SPEN, DYNLRB1, EIF4EBP1, SEH1L, DTD2, VPS45, PAQR3, NDUFB5, NT5C3A, GLIPR1, AMD1, SKP1, ZNF526, ALG6, LDB1, TMUB2, AIG1, FASTKD2, CNBP, PKP4, RAB5C, ARHGAP32, MCMBP, PRKCI, ISY1, CD93, DCAF1, CERS2, LMCD1, SP100, CLDND1, HTATIP2, BCAM, ZNF524, DICER1, RAB3IL1, CAMSAP2, SGCB, POFUT4, NEK7, PTS, RNF13, AQP5, HPRT1, FADS1, ARID2, TPP2, DLAT, CREB1, BEX3, APOL3, ZNF675, PIGN, CAV1, TOM1L1, MORN2, BCAT2, ECI2, VPS4A, WDHD1, TBC1D12, ACKR3, DNASE2, C2orf69, BUD23, AZIN1, KIFAP3, PIGQ, EIF4G1, UBXN7, LY6K, GPATCH3, NEK4, NUDT14, CFL2, CLEC11A, ZBTB22, HIPK3, PDLIM7, EIF2AK2, ANKRD36, CBR4, DDB1, MAP2K7, PIK3R3, NOMO3, ENTR1, IFI27, THRAP3, KMT2E, ETNK2, AUTS2, ZNF696, PRSS23, HRAS, PDLIM3, OGA, NAPA, GOLGA7, PNKP, FOSL2, UBFD1, PYCR3, EIF4A1, ITGB1, RASSF4, ENAH, DUSP6, DPY30, HLA-DRB1, MTSS2, AS3MT, PSMD2, CRYZ, ITM2B, PPP1R18, PLEKHA4, MYO1D, CMTM7, ISG20L2, MCRIP1, BTG3, TTLL5, ANP32A, HSPH1, ARL8A, NTAN1, CITED4, MEX3C, RABGAP1, SVBP, MYL12A, C11orf68, MRPL14, NKAPD1, NME4, LAP3, ESYT2, FBXW4, PPP1R10, INO80B, PAGR1, NRBP1, BRD7, BCAP31, CHD7, ARMCX1, TRA2B, MEF2A, ZFC3H1, EDARADD, TAOK3, DOLK, TPM4, SART1, CCDC137, DUSP23, ARL6IP4, DYRK3, UBR4, TUSC1, MMP14, TARDBP, PSME4, AK2, SNRNP48, RASSF1, UBE3C, MOAP1, LIFR, MPV17, LAPTM5, AEBP1, PSMB9, UBE2H, ZNF138, SNX7, LSR, LRRC26, TBX3, SAYSD1, SDF2L1, RNF138, ZDHHC24, NRSN2, MET, TRAM2, CHID1, HEXB, MELTF, TRAPPC4, TPGS2, GLRX5, TAGLN2, PRKAR2A, ZNF579, COPZ2, DHODH, MT2A, RPL21, MDM4, HUS1, CD164, ADPGK, CHD8, USB1, KLK5, NFYC, CALU, C1QTNF1, VEZT, COX20, TOMM5, SDHAF3, WDR45B, STPG1, ZNF398, RITA1, ADIPOR1, SMARCAD1, USE1, HECTD4, PRKX, TFDP1, CXCL16, DHX38, URM1, HSPB1, ATP6V0A1, PUF60, FAM107B, ETV6, PTPA, ZC3H15, SMAD7, PSMC6, ARLN, BICRAL, CREB3L4, TGFB1, CTNND1, CPSF7, SULF2, ACAP2, PFN2, NANS, CBLB, TIMM17B, NABP2, USP34, MRPL52, APLN, DCBLD1, ACOT13, URI1, ST7, NAB2, VEGFA, DBI, SF3A1, VPS13A, IMPDH1, ASCC2, PIP5K1A, HBS1L, PNMA8A, SLC19A2, VPS13D, MTERF2, BUB1, STRN4, TEX261, ZBTB2, TCEAL4, SACK1H, GOLGB1, UBE2R2, CHRAC1, ACBD3, TEAD2, USP5, H3-5, ANP32E, MAOB, DNAJA3, CFAP97, PRPS1, CRELD2, RIC1, TMEM186, MRPS24, RIPK1, TNIP1, PPP4C, SQLE, RPS21, NSD3, ATRX, ADGRG6, TNFRSF1A, TMEM150A, EPOP, NHSL3, SEC13, EXTL2, PPM1H, MICALL1, MSI2, CPT1A, PLEKHB2, SPG21, PRRG4, YES1, GABPB2, FLNA, KIF5B, TMEM87A, ELK1, PALLD, PLEKHG4B, PUM2, ZNF480, RPL39, DDI2, DDX50, SORBS2, UBE2G2, MPC2, RETREG2, HAGH, FAM168B, MAF, SMNDC1, SRSF7, IL17RA, CLUL1, SMARCA2, NT5C2, TXNDC5, IRF3, PLOD1, MEMO1, BUB3, LMAN2, NCK2, APOL2, MED30, LAMC2, TPM3, HLA-DPB1, B3GALT6, ASCC3, SFXN3, CAST, GJA5, ARL16, SLC35A3, DTX3L, USP1, FRRS1, NAXE, ZNF513, RAB34, CD63, THADA, SLU7, LNPK, GRHL1, NCS1, PAQR7, ACD, DZANK1, MSRB3, IGBP1, SLAIN2, TGFBR1, WWTR1, PPID, TWF2, STAT2, VPS29, PDLIM5, LUC7L3, THAP5, PDIA3, FLNB, ZNF224, PPP1CA, RPP25L, C19orf12, CCL13, FBXL6, APP, CTU1, TIMMDC1, SYNPO, SUMO1, PRELID1, DAPK3, FKBP2, SEC31A, ZNF655, NUDC, ETV3, ATP8B2, SINHCAF, SLC15A4, THEMIS2, CAVIN1, PTK7, SFXN4, NKIRAS1, RPL18A, PFKM, ZNHIT3, ARL3, UGGT1, MEX3D, MIPEP, MAD2L2, NFE2L1, NDRG1, SEC11A, SNRNP35, DR1, PES1, CDKN1A, CSRP2, LATS2, EMC4, ERMP1, MLEC, UGDH, MRPL51, PRTFDC1, IFT52, PPM1F, TRIM59, MFAP5, CD53, PEBP1, OAS1, ZNF584, RPP38, MAP3K5, RRAGA, GTF2H5, ASB13, UBP1, HMGN4, KMT2A, FN1, IGFBP5, SNX2, LZTS2, HEPH, NUCKS1, NDUFB3, PLD3, HDLBP, TREX2, RBBP7, TTC3, OARD1, UACA, RPL23, NCOA5, QPCTL, CDK2, TSPAN14, KDM5A, HSD17B14, SORBS1, PSMG1, COLEC12, MKNK2, PDE7A, TMEM43, CD99, NFX1, EEF1A1, KRT18, MICAL1, PLAUR, INSIG2, SNX12, HNRNPLL, CD59, SIAH2, ANTKMT, PSMD4, GTF2I, CAPZA2, TM4SF18, RND3, RAB14, H2AC6, PDCD7, IL1B, RPS6, MGAT4A, ARFIP2, KLHL9, ABHD4, MBP, SNX6, EMILIN2, TBCB, ZNF830, ARNT, MPZL2, NRAS, VAMP2, DUSP4, EZR, POFUT1, ZNRD2, B4GALT2, F13A1, TOPORS, BCCIP, EIF2AK1, JAG2, ZNF680, CAPG, EIF5A, NBPF11, EMP1, RTL8A, MPHOSPH10, YIPF6, CCDC85B, EDEM1, MORC2, HTRA1, RHOC, C6orf89, TMEM59, PDS5B, SLC15A3, BRD8, AKTIP, DYNC2I1, MED29, STAT5B, TEF, NSDHL, LRRCC1, PFKP, CIRSR, CRK, PLAU, MANBA, AKT2, USF2, GSTM3, ITGBL1, ARHGAP15, HP1BP3, TM2D2, DCTN2, PVR, RPL23A, RNF115, ST8SIA6, RGCC, RECK, HNRNPK, USP54, IMPA2, MED6, SLC30A7, DHTKD1, AQR, STK25, ADAP2, JDP2, ZNF274, PRKACB, CALM3, TMEM45A, KRCC1, C1orf198, KANK2, RAB23, SGCE, MYLK, BTG1, BARX2, TMEM51, ASS1, LANCL1, ACLY, ZNF219, IL1RN, RALGAPA2, GLYR1, KDM6A, DHX16, PCGF3, ABTB2, ADH5, CES2, TM2D3, FMO2, ITGAV, CNN2, FAHD1, GTF3C3, C6orf62, OTUD5, COL12A1, FZD7, ABCF3, IFNAR2, IFIT2, HILPDA, NUPR1, ATAD2B, TSPAN33, KCNE3, MBIP, VKORC1, PDIA4, CEP170, TADA2A, LARP6, CFLAR, ARHGAP21, TMEM62, KRT80, RIF1, SRP19, CDKN2B, PRXL2C, EFR3A, IL10RB, SLC29A1, TEN1, AHSA1, PLEKHA3, GALNT18, ATP1A1, IQSEC1, GGA2, DHRS1, PPFIBP1, SUGP1, TTC27, UBE2K, HMGN1, TEX30, GPNMB, NSA2, BRWD1, ZNF800, SLC49A4, TUBA1A, TENT4A, TCN2, RAD23B, VCAM1, PMPCB, TP53INP1, ARHGEF3, KRT10, PARP14, COXFA4L3, TPT1, SLC60A2, TIMM22, GRHPR, CBY1, NADK2, CINP, LBH, MXI1, NBL1, PGAM1, PXN, CDC50A, SLC35A4, CEP63, NRARP, MGAT2, BLVRA, RPL7, DDIT4, VPS26C, MRPL39, S100A1, HDAC1, HID1, SHLD2, TOB1, JCAD, HPS5, SMARCD1, ZNF678, RGP1, GNAI1, FKBP8, C11orf58, ADA2, FBLIM1, TWSG1, TLR2, KANSL1, EIF6, IFI16, FIBP, C1QA, FUBP1, MRAS
